Paper: PMC9055211
Gene lists read by software from the paper's tables and supplementary files (Rummagene). Names were converted to human gene symbols, whatever the organism studied; row order is not kept.

Column: RA-010-D0RA04155F.nxml--Target
Caption: in ADC design, along with hydrazone. The first disulfide-containing ADC, namely gemtuzumab ozogamicin (Mylotarg®, **Table 1**)  Representative disulfide-containing ADCsCD33CD22FRαCD19CD56CD138MesotherinCA6CEACAM5LAMP1Cadherin-6CanAgIntegrin αVCripto
Genes (8): CA6 CD33 CD22 NCAM1 SDC1 CEACAM5 CD19 LAMP1
